Gene lists read by software from the paper's tables and supplementary files (Rummagene). Names were converted to human gene symbols, whatever the organism studied; row order is not kept.

Genes (6): CD7, CD5, CD2, CD4, NCAM1, CD8A
Column: kjim-2015-006.nxml--T-lineage
Caption: recommendation was modified, considering recent progress in the flow cytometric analysis of lymphoid malignancies (**Table 6**)  Minimum antibody panel for diagnosis of chronic lymphoproliferative diseasesCD45TdTCD56CD16CD57

Paper: PMC5094919
